Paper: PMC4751912
Source: Rummagene, which extracts columns of genes from supplementary tables. Genes are given as human symbols even where the study used another organism, and not in the table's order.

Column: oncoscience-03-009-s001.xls-Microarray_Dataset-Unnamed_3
Caption: and found that 46 gene probes were upregulated and 123 gene probes were downregulated (**Supplementary File S1**)
Genes (143): TOP1, UBTD1, LPAR4, NEGR1, FLT1, KLHL33, CAPN9, CCL5, UBE2H, MT1X, NLRC5, NTF4, CLPTM1, JHY, MRGPRX1, CSN1S1, PGR, ZFHX3, RHOB, ZSWIM4, CSTA, MAP3K13, LPAR2, OR7G2, KCNMB4, HCN4, ERBB3, PTGDR2, PCDHGA12, ST3GAL1, KRT75, HRH3, OR51Q1, RAB15, CPNE6, PROCR, LRTOMT, OPTC, SLC2A3, USP51, MMP25, LBH, IQCE, ERVFRD-1, SNCB, ALOX12, DDX3X, POTEG, ANAPC7, A2M, SLFN11, OR2A14, NNAT, KCNAB3, FAM167B, LCE1E, UPK2, CWF19L1, KPNA7, RGS6, PHF20L1, TNFRSF1A, LIPG, CCN1, TSNAXIP1, MT1A, RETNLB, ZNF621, TMEM63C, SLC39A14, CA12, OR5P3, TMEM238, WHR1, LMX1B, RAX2, OR10AD1, ALKBH5, MCL1, TPCN2, CLDN25, MAMDC2, TACSTD2, ZC3H12B, ASB16, MCM3AP, ACSM4, MPL, TRAM2, MS4A15, SPINK14, THBS1, ADM2, RNASE11, SLC35A2, RBMXL1, TMEM8B, CACNA1G, MZB1, GNGT2, ARL6, CALN1, MT1E, RASAL2, RNASE1, CCR6, POLR3A, OR56A3, RPL6, MLLT6, H3C12, TMEM178B, PRRG4, TMEM35A, NTN1, PLVAP, EIF4H, INSM1, MRGPRX3, PCDHGC5, PACSIN1, HYDIN, PLA2G2E, CES5A, LPIN1, GRIK5, ACSS2, MYOCD, ADM5, VPS13C, KRTAP5-6, LNX1, H2BC18, CIMIP2B, HMGCS1, RIPOR2, ERC1, SLA, MT1B, BCL2L1, TWIST2, CSDC2, SMYD1

Column: oncoscience-03-009.nxml--Gene_Symbol
Caption: EZH2 and MT1 subtypes except for MT1M (Figure 4A). In addition, MT2A, but not MT**3**  The gene expression levels of EZH2 and MTs in HCC tumor tissues in three published microarray datasetsEZH2MT1AMT1BMT1EMT1FMT1GMT1HMT1MMT1XMT2AMT3MT4
Genes (12): MT1G, MT1X, MT4, EZH2, MT1E, MT1M, MT3, MT2A, MT1H, MT1A, MT1F, MT1B
